Source: Rummagene, which extracts columns of genes from supplementary tables. Genes are given as human symbols even where the study used another organism, and not in the table's order.

Genes (8): PRL, BMP2, PTGES, TNFRSF21, CCR7, CD34, IGFBP1, PDGFD
Column: mmc4.xlsx-Sheet1-Unnamed_2; mmc5.xlsx-Sheet1-Unnamed_2
Caption: Supplemental Table S3

Paper: PMC9048111
